Paper: PMC12126522
Gene lists read by software from the paper's tables and supplementary files (Rummagene). Names were converted to human gene symbols, whatever the organism studied; row order is not kept.

Column: 41467_2025_59653_MOESM3_ESM.xlsx-PCR_primer-target
Genes (6): EMX1 CDKN2A VEGFA DNMT1 PRR5L DYRK1A

Column: 41467_2025_59653_MOESM3_ESM.xlsx-Sequencing_primer-target
Genes (7): DNMT1 VEGFA DYRK1A EMX1 PRR5L RUNX1 CDKN2A

Column: 41467_2025_59653_MOESM3_ESM.xlsx-gRNA_sequences-target_gene
Genes (6): CDKN2A DYRK1A RUNX1 VEGFA DNMT1 EMX1

Column: 41467_2025_59653_MOESM6_ESM.xlsx-Fig_1B-C_SupFig_3-4-Unnamed_4; 41467_2025_59653_MOESM6_ESM.xlsx-Fig_1B-C_SupFig_3-4-Unnamed_14
Genes (10): SUPT20H C6 C2 BBS9 C3 C4A C7 C9 C5 C12orf57

Column: 41467_2025_59653_MOESM6_ESM.xlsx-Fig_2C_and_SupFig_5-target_C; 41467_2025_59653_MOESM6_ESM.xlsx-Fig_4E-G_and_SupFig_8B_and_9-target_C
Genes (11): PLAC8 C9 BBS9 C6 C2 C7 SUPT20H C12orf57 C4A C5 C3

Column: 41467_2025_59653_MOESM6_ESM.xlsx-Fig_4A-B_and_SupFig_8A-B-target_C; 41467_2025_59653_MOESM6_ESM.xlsx-SupFig_8E-F-target_C
Genes (9): C4A C9 C7 C3 C12orf57 SUPT20H C5 PLAC8 C6

Column: 41467_2025_59653_MOESM6_ESM.xlsx-Fig_5A_and_SupFig_10-target_C; 41467_2025_59653_MOESM6_ESM.xlsx-SupFig_2C-E-target_C
Genes (8): C4A C7 C3 C5 C6 SUPT20H C12orf57 C9

Column: 41467_2025_59653_MOESM6_ESM.xlsx-Fig_5B_and_SupFig_11-target_C
Genes (10): C3 C7 C9 SUPT20H C12orf57 C4A C5 PLAC8 C6 C2

Column: 41467_2025_59653_MOESM6_ESM.xlsx-SupFig_1-target_C
Genes (8): C7 TWF1 C3 SEMA4D SUPT20H C6 C5 C12orf57
